Gene lists read by software from the paper's tables and supplementary files (Rummagene). Names were converted to human gene symbols, whatever the organism studied; row order is not kept.

Genes (75): GLTPD2, ASL, SLC25A15, SLC16A14, TESC, LGSN, CGN, OPN3, CFH, SPPL2A, GOLPH3, FGA, INSL4, SYVN1, TMEM214, FGG, SPTSSA, GGCX, CPS1, HSPA5, GK, TMED2, VTN, AVPI1, LTBR, ALG12, GALNT2, MTHFS, SDF2L1, PON3, C5, TACC2, PTP4A1, SPINT1, HYOU1, TTC39C, GUCA2B, LPIN2, RAB43, HPX, PDIA4, PI4K2B, PPIB, FGB, TMPRSS6, UGDH, CRELD2, HGD, LRG1, MAFK, PPP2R1B, P4HB, SURF4, GORASP2, HTATIP2, F2, C8B, HAL, PDIA3, SERPINA10, ERRFI1, LMO7, EFNA1, PIM3, SLC35C1, SELENOS, CHP1, GOLT1A, SLC51B, ITIH2, LPGAT1, TFR2, RAPH1, KLB, PDIA6
Column: ijbsv17p3954s1.xlsx-Sheet1-Supplementary_Table1_100_associated_genes_for_furin_in_33_cancers
Caption: Supplementary table  Click here for additional data file

Paper: PMC8495395
